Paper: PMC8447661
Source: Rummagene, which extracts columns of genes from supplementary tables. Genes are given as human symbols even where the study used another organism, and not in the table's order.

Column: 12863_2021_994_MOESM3_ESM.xlsx-resultwai5-Gene_Name
Caption: The sequencing data were compared to the reference genome, and a total of 1**3**  Additional file 3 Table S2. Gene information of SNP chip locus (exon region and intron region)
Genes (321): PCID2, TBX5, ACAD8, MEIS2, AK4, PHF20, TATDN1, CDH15, PRODH, SNRNP40, SMURF1, EHMT1, DYRK1A, LMTK2, CUL4A, SLC45A4, SYT2, HMG20A, TRRAP, LARP1B, PPP6R3, RNF43, APOH, DNMT3L, ANP32B, RADIL, CD164L2, CCDC148, NUDCD3, TNFRSF8, ATAD1, PNPT1, ZSCAN21, FOXN4, CRYBA1, FHIT, SMG6, FOXP1, CHD6, AP2A2, SLC27A2, MAP3K7, JAK1, PSPC1, CTDSPL2, MAD1L1, NEK8, MORN1, PISD, GNAS, QTMAN, LRBA, MAPK1, SEMA6A, PHRF1, CDYL, SLC29A3, POR, ALKBH5, USP42, SH3PXD2A, NEGR1, HECTD4, SEC14L2, ST3GAL3, AGPAT3, SLC11A1, EHBP1, WDPCP, MCMBP, LIMK1, PRKD1, ELOVL1, PHACTR4, SPG11, HIF1AN, PARP4, PLCG1, DCTN2, STAU1, PIP4K2C, MGA, PDZD2, CDH23, DUS2, ERC2, ACSS1, KIAA0753, FBXW4, LDLRAD2, LIMK2, STX1A, SERGEF, MACO1, SPEN, KIF18A, SYTL1, EXD3, PHF21A, ZSWIM8, NOTCH1, FADS2, ABCC11, BAZ1B, TBC1D10A, PRDM16, ADORA2B, PRKAR1B, WDR20, PTDSS2, NDOR1, HK1, GMDS, NLRC5, TXNDC15, CA7, AMBRA1, CARD11, MED13, BATF2, NR2F1, PAPSS2, SLC25A26, LSM14A, CTNNA1, BARX2, TEF, RRP1B, PCDHGA12, ABCA7, GGNBP2, MIB2, PRR11, HARS2, SSH2, MYLK4, CCNB2, MN1, SUPT6H, SEPHS1, ARHGAP31, DPYD, KMT2C, PAPPA2, FBXO31, NEDD4L, CEP112, NHSL3, LOXL4, RARB, DNAJC16, SRBD1, MITF, PHYKPL, ADPRHL1, ABCC2, CARMIL2, BMAL1, STK11, KDM4C, LIF, FAAP20, STAG1, ARNT2, SLC43A1, ARL15, LRIG1, NUP93, SMARCC2, GALNS, NCAPD3, COL15A1, FSTL1, PHLPP1, CCDC191, MADD, NUP214, FGFR2, PKD2L1, CLSTN1, SETD1A, SPECC1, ZNF362, CMIP, RNF10, ARHGEF16, MLLT10, NCOA5, PHF12, RELCH, DPH6, FLCN, CRBN, SKI, DNM1L, BCAS3, CPT1A, CDKL3, PRKCA, PACS2, DHX38, PHYH, INPP5F, BSN, TFEC, ST3GAL2, EMSY, EIF4G3, ANXA2, OGDH, KLHL2, USP32, B9D1, ATG2A, CHAC2, TOP1, SDK1, DIS3L2, MDFIC, ZC3H18, INCA1, CCS, COLQ, MINDY2, CRKL, MICAL1, ANO1, FMO5, LRMDA, MARK3, ADK, JARID2, CASZ1, PROB1, ENTPD5, BICDL1, SSH1, SDF2, TCIRG1, PTPRF, DIDO1, THEM4, POLA2, MGMT, CACNA2D3, ZFHX3, MAPK6, ZNF438, ZNRF1, ESYT1, ADAM19, PLEKHH1, NPR3, STX8, ACTN4, HORMAD2, RDH16, POU2F3, SLC5A10, GALK2, GCK, CREBRF, DEDD, KMT2E, ZCCHC14, CLNK, UBE2E1, STMN3, PDGFA, SHANK2, SNAPC4, MAN1B1, RUNX1, BAZ2A, PIEZO1, RICTOR, RALGPS2, SSRP1, TDRD9, CAMTA2, TNFSF12, PHC2, BSCL2, COX16, HIKESHI, RNLS, ZNF287, CABIN1, SPAG5, ATP12A, SYT7, PSD2, ALOXE3, SLIT3, SPECC1L, FXR1, EIF5B, TESMIN, GRAMD1C, MED16, PRPF6, EXOC3L1, NUMB, ATG13, VGLL4, CELF2, MYZAP, NDST2, MPRIP, TRAPPC10, WDR25, VAC14, CTDNEP1, ABHD12, LZIC, SEMA5A, ZFPM1, ACOT7, PXN, IL16, AUTS2
